Gene lists read by software from the paper's tables and supplementary files (Rummagene). Names were converted to human gene symbols, whatever the organism studied; row order is not kept.

Genes (16): CCND1, CYP1A1, CYP3A4, EP300, ESR1, ESR2, FOS, JUN, MDM2, MMP9, NCOA1, NCOA3, PTGS2, RARA, RELA, TP53
Column: main.nxml-Table_2-Gene_Symbols

Paper: PMC11301165
